Paper: PMC9700556
Source: Rummagene, which extracts columns of genes from supplementary tables. Genes are given as human symbols even where the study used another organism, and not in the table's order.

Column: 12672_2022_595_MOESM7_ESM.docx-0-Unnamed_0
Caption: Additional file7 (DOCX 55 KB) Table S2. Remarkable changes of m6A regulators expression in transcription level between HCC and normal liver tissues (ONCOMINE)
Genes (11): RBM15, WTAP, YTHDC2, YTHDF1, YTHDF3, HNRNPC, VIRMA, ALKBH5, YTHDC1, YTHDF2, METTL3

Column: 12672_2022_595_MOESM8_ESM.docx-0-m6A_regulators
Caption: Additional file8 (DOCX 26 KB) Table S3. The prognostic values of m6A regulators in HCC patients (Kaplan–Meier plotter)
Genes (14): PDCD1, YTHDF2, RBM15, ZC3H13, YTHDF3, METTL14, YTHDF1, CD274, FTO, YTHDC2, ALKBH5, HNRNPC, YTHDC1, WTAP

Column: 12672_2022_595_MOESM9_ESM.xlsx-KIAA1429-Correlated_Gene
Caption: Additional file9 (XLSX 103 KB) Table S4. The related top 100 genes of m6A regulators and PD-L1
Genes (97): SNTB1, EIF3E, PABPC1, ARMC1, TRAM1, TBC1D31, TGS1, ZHX2, VPS13B, HSP90AB1, YWHAZ, TYW2, MTDH, CPSF1, RPL7, ZC3H3, TCEA1, ZFP41, TERF1, SCRIB, TMEM64, VCPIP1, PHF20L1, ZNF251, FAM91A1, BOP1, ANKRD46, WWP1, UTP23, HGH1, YTHDF3, RAD21, CHRAC1, RNF139, MTFR1, NSMCE2, TOP1MT, ZNF707, ATP6V1C1, ZNF696, CSPP1, PUF60, CHD7, MTERF3, DCAF13, PABPC3, EBAG9, DERL1, PEX2, OTUD6B, RB1CC1, STK3, ZNF706, ZNF572, LRRC14, ZNF7, ZNF34, CYRIB, RRS1, RIPK2, DSCC1, DPY19L4, MTBP, TATDN1, SLC25A32, ZFAND1, PTDSS1, POLR2K, ZNF250, ARFGEF1, PTK2, COPS5, MRPL13, STAU2, AZIN1, ZNF623, INTS8, CPNE3, RAB2A, WASHC5, UBR5, MED30, EIF3H, RMDN1, EMC2, TMEM68, UBE2W, HSF1, ZNF16, EFR3A, AGO2, SACK1H, NUDCD1, ATAD2, NBN, TAF2, PRKDC

Column: 12672_2022_595_MOESM9_ESM.xlsx-METTL3-Correlated_Gene
Caption: Additional file9 (XLSX 103 KB) Table S4. The related top 100 genes of m6A regulators and PD-L1
Genes (90): CSTF2, TSEN2, NONO, RILP, FOXRED2, CPSF6, ZNF445, ZNRF3, ALX3, SHQ1, DHX57, PTPN23, ZMYM3, PRMT5, VIRMA, CCDC93, CCDC66, ZBTB40, RACGAP1, PARP2, ORM1, MSH2, IGFBP4, PLGLB2, METTL17, DHX9, CCDC138, SDS, PRIM1, TOX4, CCDC142, SMARCC1, ERCC3, TBC1D3, TARBP1, DLG5, KHDC4, ARIH2, MAP3K8, DDX55, RBM5, NUP37, RBM4B, UBE2O, IPO4, NUP188, APEX1, MSH5, PPWD1, SUPT16H, RBM12B, ZNF740, ACIN1, CBX1, EDARADD, MTBP, CDC23, DBF4B, TJAP1, SPATA25, ZBTB39, LY6G5B, C3, U2AF2, STRIP1, ZNF572, HPS4, TTC5, NFRKB, PPP1R3E, SMC3, TGS1, SLPI, THOC1, WASHC5, SCML2, DNMT3B, HEATR1, OGT, PABPC3, CDK5R1, NUP107, PRG2, CAD, SDSL, RFC3, SMPD1, CHD8, QRICH1, DPF2

Column: 12672_2022_595_MOESM9_ESM.xlsx-RBM15-Correlated_Gene
Caption: Additional file9 (XLSX 103 KB) Table S4. The related top 100 genes of m6A regulators and PD-L1
Genes (96): LRIG2, SPDYE3, EXO5, NASP, PIAS1, CLDN22, PRPF38A, CCHCR1, CFAP119, SFPQ, ACTR1B, SF3A3, UBXN11, ESD, SASS6, TOE1, GLE1, S100PBP, MTF2, ZZZ3, ANKRD13C, DDX20, FBP1, KHDRBS1, FOXJ3, PPIH, TMEM129, YTHDF2, NFYC, MDC1, APMAP, RHEBL1, C1GALT1C1, KTI12, RAB6C, SERBP1, ZNF263, SVBP, USP1, EME1, FYRD1, PPA1, MTCL2, NUFIP2, PHYH, FAF1, DCST2, MYL12A, GALNT11, REXO2, MPP3, IQCC, AP4B1, CDKN2A, CCDC85C, TFR2, ZKSCAN2, TP73, SP140L, MYO1D, ELK4, TMEM126B, BRI3BP, DCTN5, RAD54L, CCNF, SDHD, CMTM8, TARDBP, ZNF691, ORC1, TIPIN, TTC4, UBE2I, OR2B6, CDKN2C, ACAD8, RNPS1, RBPJ, CCP110, FDX1, FIGNL1, TMBIM1, SETD1A, POU2F1, SETD9, DNTTIP2, CD82, TSPAN6, GLMN, UROC1, TSPAN18, NSUN4, PSMC3IP, NRDC, BTF3L4

Column: 12672_2022_595_MOESM9_ESM.xlsx-WTAP-Correlated_Gene
Caption: Additional file9 (XLSX 103 KB) Table S4. The related top 100 genes of m6A regulators and PD-L1
Genes (99): ASCC3, MAP3K4, SRSF10, FIG4, WASF1, MTHFD1L, HACE1, HBS1L, KATNA1, SOD2, SNX9, CEP43, CBFB, TNFAIP3, LRP11, AFDN, GOPC, NCOA7, EZR, USP45, CDK19, RNGTT, TRMT11, CDC40, MTRF1L, CEP57L1, HDAC2, WDR27, NUP43, RNF146, TMEM165, SERAC1, LTV1, DYNLT1, FBXO5, ZBTB2, TMEM181, TBP, PPIL4, UBE2J1, TBPL1, EPB41L2, ZUP1, ARID1B, SFT2D1, PCMT1, GINM1, PHIP, SEPTIN2, HSF2, NUS1, SLC18B1, AMD1, STXBP5, ATG5, TCP1, AHI1, HIVEP2, ZNF267, TULP4, ARMC2, FOXO3B, QRSL1, QKI, SYNCRIP, LYRM2, FAM120B, HDDC2, MMD, PRPF38B, UBE2D1, ADAT2, PLAGL1, MAP3K7, SENP6, HECA, SRSF2, SNX3, ZNF292, PHF10, UTRN, PNISR, SLC71A2, FOXO3, ODF2L, VTA1, MED23, CD164, PNRC1, PDCD2, PREP, STX7, BCLAF1, SCAF8, OSTM1, MRPL18, TBC1D32, ZBTB24, FBXO30

Column: 12672_2022_595_MOESM9_ESM.xlsx-ZC3H13-Correlated_Gene
Caption: Additional file9 (XLSX 103 KB) Table S4. The related top 100 genes of m6A regulators and PD-L1
Genes (100): ABHD18, CHD9, PDS5B, LRCH1, ZNF791, VPS36, DYNLRB1, HERC3, CREBRF, GEMIN7, ATOSA, FOXO1, ZEB1, UQCC3, USP53, TRAPPC8, PSMG3, IL6ST, ARL6IP4, RPS21, INTS6, UBXN4, PSMD13, RBL2, MTMR6, ERN1, KBTBD7, GPALPP1, DAAM1, SNRPD2, FBXL3, RRP1, FNDC3A, LMO7, COG3, KLHL28, WWC2, CARF, MAP3K2, NUDT1, HIPK3, PALM2AKAP2, FRYL, TTBK2, BAZ2B, DTYMK, USP12, EPC2, CCNT1, SPATA13, CCDC167, ERCC6L2, PROX1, BIRC6, LATS2, SUCLA2, UFM1, AKAP11, COG6, POP7, MEA1, RB1, UTP14C, AP1G1, CCNT2, USPL1, DNAJB14, BOD1L1, VWA8, LSM2, UBE2S, CCDC186, LBHD1, KAT6B, ELF1, GTF2A1, DRAP1, OTUD4, ROMO1, STARD13, POLR2H, METTL14, REV3L, BLTP1, RCBTB1, MYCBP2, ZDHHC20, MPHOSPH8, MRPL14, LAMTOR4, SAC3D1, SECISBP2L, RFXANK, TOGARAM1, RBM43, MYO9A, ARHGEF12, SNRPC, REST, REL

Column: 12672_2022_595_MOESM9_ESM.xlsx-METTL16-Correlated_Gene
Caption: Additional file9 (XLSX 103 KB) Table S4. The related top 100 genes of m6A regulators and PD-L1
Genes (97): MRM3, MINK1, SENP3, GPLD1, RNASEK, PELP1, CHD3, SLC35A3, OVCA2, MYO1C, KCTD11, KIAA0753, SGSM2, SCP2, TAT, MNT, DIO1, COX10, MPDU1, GGCX, GORASP1, GLOD4, ITGAE, SPDYE3, ZBTB4, CDRT4, SMG6, C1QBP, COPS3, EIF5A, THUMPD2, TIMM22, INPP5K, TOM1L1, MED11, PFN1, SMYD4, SAR1B, ABCA6, RPA1, CCDC47, EIF5AL1, GPS2, TSR1, CNTROB, SPAG7, CAMTA2, NEURL4, MAP2K4, CYP2A7, TP53, PLSCR3, SLC25A11, PHF23, ZZEF1, RBPJ, PAFAH1B1, VAMP2, CRK, WRAP53, MACROH2A2, ELP5, CTDNEP1, DERL2, MIS12, NUP88, ZNF232, MSS51, CYP2A6, GEMIN4, ELAC2, EIF4A1, SLC10A1, MYBBP1A, NCBP3, DVL2, RABEP1, SCO1, RPAIN, BHMT, STX8, RPL26, PLD2, ANKFY1, YWHAE, PRPF8, GABARAP, TAX1BP3, PSMB6, VPS53, KCNJ4, MED31, TLCD3A, EMC6, KLF15, TRAPPC1, UBE2G1

Column: 12672_2022_595_MOESM9_ESM.xlsx-METTL14-Correlated_Gene
Caption: Additional file9 (XLSX 103 KB) Table S4. The related top 100 genes of m6A regulators and PD-L1
Genes (97): N4BP2, KLHL28, UHMK1, OTUD4, REST, PPTC7, ERCC6L2, TAF10, EPC1, KLHL8, CCNT1, HERC3, TIMM50, DYNLRB1, HRAS, TRAPPC8, CDC14C, JPT1, ZNF619, MIA2, USP12, TBCB, LEPROT, USO1, UBE2M, ERN1, GTF2A1, RNF111, SBNO1, IL6ST, CDKN2AIP, ZKSCAN1, COX6B1, RSPRY1, RAPGEF6, CHMP4B, ZNF281, RAD54L2, SNRPA, DDI2, CELF1, PRKAR2A, CLCN3, LAMTOR4, RAPGEF2, INAFM1, NCOA2, SOWAHB, SERINC5, PDCD5, TMEM184C, PSMB3, ROCK2, LARP1B, GOLIM4, SYNC, BRMS1, LBHD1, ABHD18, KBTBD4, BCL7C, ASXL2, TOR1AIP2, RBM43, CENPC, BUD31, SNRPD2, G3BP2, PSMG3, PPP4R2, MAN2A1, ZNF791, RREB1, ZKSCAN8, SH3D19, NEU3, HECTD1, USF3, CARNMT1, CREBRF, PQBP1, MIEN1, PIK3R4, KLHL11, TRAPPC11, SETD7, ANKRD17, KBTBD7, PROX1, BLTP1, HSPBP1, BOLA2, USP53, WWC2, MRPL47, MAP3K2, HIPK3

Column: 12672_2022_595_MOESM9_ESM.xlsx-HNRNPC-Correlated_Gene
Caption: Additional file9 (XLSX 103 KB) Table S4. The related top 100 genes of m6A regulators and PD-L1
Genes (94): ANP32A, ATP5MC2, KLHDC10, INTS8, HNRNPL, MED30, RPL35, SELENOP, ERH, CALD1, LARP4, APEX1, ILF2, MACROH2A1, RPS7, PABPN1, CCT3, CPED1, SNRPE, MPDZ, SNRPA, CLEC2D, NACA, RPL35A, CHTOP, SRSF3, RPL6, CDCA4, ANP32B, HNRNPA3, SSB, H3-3A, YWHAZ, NPM1, PCYOX1, OLA1, RPS6, NOP58, ALDH6A1, SRSF7, HNRNPA1L2, FZD4, PTMA, TMEM216, NTAQ1, MRPL9, HSD11B1, AURKB, BRIX1, ABCB4, DMGDH, CPEB3, CPN2, KHDRBS1, TRAF2, SNRPD1, DUSP12, ARPC3, AR, CCDC59, SNRPB, HNRNPCL3, HNRNPD, TIMM9, NGDN, THUMPD2, NOP56, HNRNPA1, SORL1, MITD1, RBMX, EXOSC3, SNRPD2, FBL, SNRPG, CERS5, DAZAP1, DYNLL1, KAT2B, CYP8B1, SET, SNRPF, ADRA1A, HNRNPU, RAN, CCT2, FUS, ABCA6, GPD1, RPL24, POLR2H, NIFK, EXOSC8, MYLK

Column: 12672_2022_595_MOESM9_ESM.xlsx-YTHDC1-Correlated_Gene
Caption: Additional file9 (XLSX 103 KB) Table S4. The related top 100 genes of m6A regulators and PD-L1
Genes (99): CCNT2, SON, G3BP2, BRD10, DHX15, ZNF791, CEP170, TGFBRAP1, REV1, SMG1, USP34, SHPRH, RBM26, CTCF, RIF1, CENPC, RBM12, RBM25, KLHL9, DHX9, HNRNPK, CDKN2AIP, KMT2E, LEMD3, BLTP1, OTUD4, PAN3, TCF12, CSNK2A3, GTF3C4, TAF10, EPC2, KIF27, NFKB1, GSTCD, UBA6, INO80D, CNOT6L, NEMF, NFAT5, MAP4K5, TET2, DYRK1A, FBXO34, GPATCH8, MATR3, ELF1, SCAF11, SRRM2, ATF7, THRAP3, RCHY1, MAML1, PPP1R12A, YIF1A, SP1, AEBP2, MBD5, CWC22, RBBP6, WDFY3, GUK1, ZKSCAN8, ZNF776, PRP4K, CHD6, MIS18BP1, ZNF136, ANKRD17, NUP54, YLPM1, PHF2, ZBTB26, LRIG2, UHRF2, CCNT1, GCC2, ACOT8, MIDEAS, POLR2B, BPTF, SMARCAD1, BOD1L1, EPC1, SP3, ELF2, SLTM, PEX16, RNF169, DPP8, ADNP, SRSF11, CCNI, SRA1, NIPBL, ZNHIT1, MINDY2, CTDSPL2, SPATA13

Column: 12672_2022_595_MOESM9_ESM.xlsx-YTHDF1-Correlated_Gene
Caption: Additional file9 (XLSX 103 KB) Table S4. The related top 100 genes of m6A regulators and PD-L1
Genes (100): UBE2V1, DMGDH, TTI1, NRF1, CABLES2, RIDA, VXN, PIGU, GINS1, CBFA2T2, MTCL2, TAF4, SUCLG2, CDCA4, ARFGAP1, ZSWIM1, SPPL3, ASXL1, RBM15B, MRGBP, NDRG3, DDX27, PCCB, CENPA, NCOA5, PDRG1, GABARAPL1, CPNE1, CEP55, ZNF335, KIF15, E2F1, HSD17B4, BIRC5, UBE2C, SDHD, CSE1L, RNF114, TP53RK, ZCCHC3, MCEE, UCKL1, NCOA6, KIF18B, CYB5A, AAR2, NANP, LSM14B, GID8, ASF1B, PHF20, POLR3F, ZNF341, TPD52L2, DLGAP4, DNAJC5, MYBL2, KIFC1, TICRR, GTSE1, CDC25A, PEDS1, RNF24, CFHR4, BUB1B, OSBPL2, DPYS, SIAE, TRMT6, FANCI, PSMC3IP, CENPL, NXT1, TOP2A, TROAP, SMPD4, TPX2, RAE1, AGXT2, CEP250, PLAGL2, CLYBL, RMDN2, KIF23, GLYATL1, DSN1, PINK1, SPATA2, NUF2, ANKLE2, RALY, DIDO1, DNMT3B, GMEB2, H2AX, MAPRE1, RALGAPB, PRELID3B, LDHD, E2F6

Column: 12672_2022_595_MOESM9_ESM.xlsx-YTHDF2-Correlated_Gene
Caption: Additional file9 (XLSX 103 KB) Table S4. The related top 100 genes of m6A regulators and PD-L1
Genes (98): YARS1, EMC1, PTP4A2, PPP1R8, TOE1, PGD, DHDDS, NFYC, PHACTR4, CDC42, TMEM234, CEP85, S100PBP, DDOST, UTP11, SZRD1, RPA2, MTFR1L, EXOSC10, NOC2L, HDAC1, TMEM50A, MRTO4, YRDC, SF3A3, TRAPPC3, EIF3I, DFFA, TAF12, EPB41, ADPRS, TTC4, MTF1, SRSF10, UBE2J2, GPATCH3, LDLRAP1, KLHL21, TXLNA, SYF2, AGO3, FBXO42, DPH2, FOXJ3, WASF2, CAPZB, SNRNP40, GMEB1, RBBP4, PHC2, GNL2, TMEM222, KTI12, GPN2, TRNAU1AP, MED18, CAP1, GNB1, RPAP2, NECAP2, ZMYM4, UBE4B, PITHD1, SRRM1, NSUN4, AK2, SRSF4, PUM1, ZCCHC17, ENO1, DNAJC8, KHDRBS1, TMEM39B, ELOA, HP1BP3, NUDC, TARDBP, KPNA6, RCC1, ZMYM6, KDM1A, AKIRIN1, TRIT1, USP48, STX12, PSMD12, EIF4G3, NOL9, TMCO4, DNAJC11, TMEM69, PEF1, PHF13, LRRC47, SFPQ, YBX1, PSMB2, ICMT

Column: 12672_2022_595_MOESM9_ESM.xlsx-YTHDF3-Correlated_Gene
Caption: Additional file9 (XLSX 103 KB) Table S4. The related top 100 genes of m6A regulators and PD-L1
Genes (97): ZNF770, ASPH, BPNT2, UTP23, PRKDC, SDE2, IMPA1, UBE2W, SGK3, AHR, PCMTD1, PPP4R2, PHF20L1, ARFGEF1, KIF21A, CSPP1, FHIP2A, SNTB1, ZNF623, ATP6V1C1, VPS13B, TNKS2, CPNE3, FAM91A1, TMEM64, RNF139, DPY19L4, STK3, DNTTIP1, CHD7, PTK2, ZHX1, ZBTB10, SLC25A32, VCPIP1, ZFAND1, CYP7B1, SPIDR, BABAM1, STAU2, TRUB1, POLR2I, MTSS1, UBR3, PEX2, MTFR1, RC3H1, NCOA2, LYPLA1, SDC2, ZHX2, TCEA1, GGH, ANKRD46, LYN, LACTB2, SDCBP, NBN, FAM120A, MTDH, EFR3A, OTUD6B, PABPC3, ERCC1, UBXN2B, USF3, RAB2A, RB1CC1, SEL1L, NRIP1, EIF3K, TRIQK, TTPA, UBE2V2, TRAM1, BORCS8, HAUS7, WWP1, WASHC5, AZIN1, ZFHX4, ATP6V1H, TERF1, VIRMA, TMEM68, RRM2B, UHMK1, ZBTB33, RMDN1, RAD21, UBR5, NIPAL2, TGS1, SNX16, TAF2, ARMC1, OXR1

Column: 12672_2022_595_MOESM9_ESM.xlsx-YTHDC2-Correlated_Gene
Caption: Additional file9 (XLSX 103 KB) Table S4. The related top 100 genes of m6A regulators and PD-L1
Genes (97): IL6ST, PIK3C2A, UHMK1, RALGAPA2, REL, JMJD1C, CEP120, SEC24A, NBPF9, PGGT1B, FCHO2, BANF1, LYSMD3, BCL7C, MFAP3, MYSM1, MAN2A1, ARL15, ZKSCAN8, EXOC6B, RASA2, PPIP5K2, REST, BDP1, PURA, RAD50, DCUN1D1, NR2C2, MIA2, CCNT1, CCDC12, RPS19BP1, ZNF281, TMEM161B, HEATR5B, PROX1, BIRC6, SKIC3, TEAD1, NBEAL1, APC, RBM27, CELF1, POLK, ZNF791, LAMTOR4, CSNK1G3, MAP3K2, LMBRD2, PJA2, SPATA13, DMXL1, BLTP1, PPTC7, SMG1, CHD1, TAOK1, ERBIN, SRFBP1, NHLRC2, TTBK2, PIKFYVE, WDR36, UBR1, TMED7, TRIM23, CLINT1, ADAM10, CCDC186, STRN, N4BP2, MEF2A, DNAJB14, UBXN4, ZFYVE16, SECISBP2L, CPEB4, PRRC1, ITGA1, RIF1, CREBRF, COA8, MAN1A2, VPS13C, SBNO1, MIER3, DPP8, RAPGEF6, USP12, HIPK3, RFXANK, SLC25A46, CLOCK, DTWD2, FEM1C, CARNMT1, SREK1

Column: 12672_2022_595_MOESM9_ESM.xlsx-ALKBH5-Correlated_Gene
Caption: Additional file9 (XLSX 103 KB) Table S4. The related top 100 genes of m6A regulators and PD-L1
Genes (98): NT5M, UBB, TINAG, CLUH, OSGIN2, IRF2BP1, FLCN, ACADVL, SLC16A13, CYB5D2, GPS2, ANKFY1, GLOD4, SLC25A28, SLC25A11, MPDU1, TTC19, MED31, FLII, SLC16A11, ELAC2, PLD6, GEMIN4, ZSWIM7, KIF1C, EPN2, LLGL1, UBE2G1, NEURL4, SHMT1, PIGL, TMEM256, RABEP1, DRC3, MED11, ZNF18, COX10, CTNS, COPS3, SLC47A2, MRM3, ELP5, SMYD4, TVP23B, EMC6, ZNF232, DVL2, VMP1, VPS53, NCOR1, RPAIN, CAMTA2, NUP88, RNF167, YWHAE, WDR81, ADPRM, NATD1, CD58, SLC47A1, GID4, INCA1, MIEF2, DERL2, ASGR1, TOP3A, SMCR8, MIS12, PRPF8, MAP2K4, ATPAF2, DPH1, SERPINF2, TMEM11, USP22, CYB5D1, CENPV, ECH1, MAP2K3, FBXL5, ABHD10, FXR2, UBASH3B, NDEL1, MED9, TOM1L2, ASGR2, DRG2, PITPNA, IGSF3, PRPSAP2, MBOAT1, MAPK7, SCO1, VAMP2, ALDH3A2, MPRIP, TVP23C

Column: 12672_2022_595_MOESM9_ESM.xlsx-FTO-Correlated_Gene
Caption: Additional file9 (XLSX 103 KB) Table S4. The related top 100 genes of m6A regulators and PD-L1
Genes (97): CYLD, POLR2C, CNOT1, SLC35A5, GEMIN7, GAN, SLC7A6OS, SNTB2, DDX19A, CMIP, AP1G1, ASXL2, SERINC3, RSPRY1, ZC3H18, HEATR3, ITFG1, ATMIN, SMARCA2, NFAT5, P2RX4, KIAA0825, SLC38A7, NFATC3, TRAPPC11, DYNLL2, JAK1, CREBRF, ZFHX3, DYNC1LI2, UQCC2, TLCD1, CYB5B, RAB30, PDPR, CMTR2, DHX38, RBL2, BBS2, TRMT2A, MBTPS1, SAMD8, ZEB1, OGFOD1, EGLN2, DAAM1, TENT4B, BRD7, SAC3D1, ZBTB38, CDC14C, USP53, CDC14B, TMEM170A, MON1B, ERCC4, ZFP90, LMLN, MYO9A, NUDT21, CFAP20, PHKB, ZNF319, WWP2, DDI2, DNAJA2, ATXN1L, PDP2, TERF2, VPS35, CLCN3, SMARCAD1, KATNB1, AKAP6, HERPUD1, CHD9, N4BP1, STARD13, SALL1, NEK1, BLTP1, CTCF, LYSMD4, LONP2, SF3B3, ADAT1, ROCK2, LIMS1, CNEP1R1, AMFR, POLR2H, TAF13, USP10, FRMD3, LEPROT, COG8, RPGRIP1L

Column: 12672_2022_595_MOESM9_ESM.xlsx-CD274-Correlated_Gene
Caption: Additional file9 (XLSX 103 KB) Table S4. The related top 100 genes of m6A regulators and PD-L1
Genes (96): GBP4, ARHGEF6, FGL2, IL2RB, FPR1, CD53, IFI16, TFEC, CD163, ARHGAP30, CYSLTR1, GPRIN3, THEMIS2, CDPF1, TLR3, HELB, TLR8, ITK, PTPN22, FYB1, FPR2, KCNA3, CASP1, KLHL6, IRAK3, IQGAP1, PDCD1LG2, PRKCB, ETS1, TNFSF8, TLR4, CRYBG1, GBP1, BTN3A3, C1QC, LY75, GPR141, FCGR3A, ZNF267, CIITA, HACD4, PLEK, CYTIP, LCP2, CR1, ST8SIA4, PRKCH, SLFN12L, SRGN, CEP85L, GBP5, CSF2RB, SAMD9, RCSD1, VPS13C, EVI2B, CD84, MYOF, BMP2K, CELF2, JAK2, PIK3CG, IKZF3, CCR1, DOCK2, ZEB2, GPR174, ITGA4, CYBB, FGD2, NEK1, SFMBT2, SLC8A1, PDE4B, EPB41L3, PRDM1, NCKAP1L, LRRC8C, SLA, STX11, DOCK10, FPR3, TAGAP, EVI2A, CLEC7A, SNX20, P2RY10, PTAFR, MOB1A, PTPRC, AOAH, SAMD9L, CD80, SAMSN1, TRIM22, CXCL9

Column: 12672_2022_595_MOESM9_ESM.xlsx-PDCD1-Correlated_Gene
Caption: Additional file9 (XLSX 103 KB) Table S4. The related top 100 genes of m6A regulators and PD-L1
Genes (96): ARHGAP9, TESPA1, ITK, CARMIL2, SH2D1A, FERMT3, LCK, CD79A, ZAP70, CORO1A, CD8A, PTPRCAP, CXCR6, FGD3, IL2RG, CD3D, DEF6, SH2D2A, AIM2, SIT1, DUSP2, CD52, PRKCQ, TIGIT, CD5, CD7, SIRPG, CD96, GBP5, TBC1D10C, ASB2, RAC2, GZMA, IPCEF1, GZMK, SASH3, RASGRP1, LTA, CD37, ZBED2, MEI1, JAK3, SELPLG, MZB1, PYHIN1, CD8B, IRF4, CTLA4, VAV1, CALHM6, ACAP1, CCL5, TMC8, ZBP1, LY9, CD6, MCOLN2, PLA2G2D, CCR5, CRTAM, SLA2, POU2AF1, HAPLN3, PTPN7, CARD11, CD48, PIK3CD, PARVG, CD247, TNFRSF18, SEMA4A, RASAL3, RUNX3, GPR132, CD27, CXCR3, CST7, ICOS, IL21R, UBASH3A, ZNF831, RHOH, IKZF1, CD2, MYO1G, GPSM3, CD3E, RGL4, SLAMF7, CD70, SLAMF6, MAP4K1, PSTPIP1, SLAMF1, GZMM, CYTIP
